Paper: PMC8840779
Source: Rummagene, which extracts columns of genes from supplementary tables. Genes are given as human symbols even where the study used another organism, and not in the table's order.

Column: 12931_2022_1950_MOESM1_ESM.docx-0-Gene
Caption: transcriptase kit (Toyobo, Japan). Real-time PCR analysis of 9 human genes (LGR6, FZD4, and CTNNB**1**)  Additional file 1: Table S1. The primers sequence for qPCR of human blood. Table S2. The primers sequence for qPCR of mice lung tissue
Genes (9): LGR6 FOSL1 GAPDH FZD4 WNT2 FRAT2 LRP6 CTNNB1 LEF1

Column: 12931_2022_1950_MOESM1_ESM.docx-1-Gene
Genes (9): WNT2 LGR6 FZD4 FOSL1 LRP6 IL17A IL6 CTNNB1 LEF1
